Paper: PMC7014025
Source: Rummagene, which extracts columns of genes from supplementary tables. Genes are given as human symbols even where the study used another organism, and not in the table's order.

Column: mmc6.xls-Sheet2-LATE_M_EARLY_G1
Caption: To identify RG-like cells, we used RG gene sets (**Table S4**)  Table S4. The List of Genes in Genesets Used to Characterize the RG-like Cells
Genes (64): PSMB2, ANAPC5, CDC27, PSMA4, PSMD7, UBE2D1, PSMD13, PSMB10, UBE2E1, UBE2C, PSMB6, PSMB3, PSMF1, PSMC2, CDC20, PSMD5, PSMB7, PSMB1, PTTG1, RPS27A, PSMC6, PSMD10, ANAPC7, PSMD14, PSMA6, PSME4, PSMA3, PSMB5, AURKA, CDC26, PSMA8, CDC23, PSMB4, UBA52, PSME1, PSMC1, PSMA7, PSMB8, PSMD6, PSMD3, PSMD2, PSMC3, CDC16, SKP2, PSME2, PSMC5, PSMD12, PSMB9, ANAPC4, ANAPC11, AURKB, PSMD11, PSMA5, PLK1, PSMA1, ANAPC1, PSMD8, PSMC4, ANAPC10, PSMD4, PSMD1, ANAPC2, PSMA2, PSMD9

Column: mmc6.xls-Sheet2-G2
Caption: To identify RG-like cells, we used RG gene sets (**Table S4**)  Table S4. The List of Genes in Genesets Used to Characterize the RG-like Cells
Genes (24): CHEK1, PRKDC, WEE1, CDC25A, TP53, CDK1, MYT1, BRCA1, CDC25B, RPS6KA1, YWHAH, CHEK2, GADD45A, EP300, YWHAQ, CDC25C, CDKN1A, PLK1, CDKN2D, ATR, CDC34, ATM, CCNB1, MDM2

Column: mmc6.xls-Sheet2-G1_G1_S_PHASES
Caption: To identify RG-like cells, we used RG gene sets (**Table S4**)  Table S4. The List of Genes in Genesets Used to Characterize the RG-like Cells
Genes (130): ORC3, PSMB8, PPP2R1A, PSMA1, PCNA, PSMD4, PSMC4, POLA2, TK2, PSMD8, PSMD5, MCM5, PSMD10, MYC, CCND2, RB1, PSMD7, RPS27A, LIN9, PRIM1, MCM10, PSMA3, DBF4, MCM2, PSMC3, RPA4, CDC6, MCM3, PSMB3, E2F3, ORC6, PSMB7, CDKN1A, ORC1, CUL1, SKP1, MNAT1, PSMB6, MCM6, PSME1, CDK1, CDKN1B, CDC45, PSMD3, PSMC6, RBL2, PSMC5, CCND3, CCNE2, PSMD14, POLE, HDAC1, E2F1, CDK2, ORC5, LIN52, PPP2CA, RPA3, PSMA2, RBBP4, PSMB2, LIN37, CCNB1, LIN54, PRIM2, PSMD11, PSMA6, PSMC1, DYRK1A, CDKN2A, DHFR, PSMB5, CDKN2D, TFDP1, PSMA7, PKMYT1, MCM7, PSMB1, WEE1, CKS1B, CDC7, CCNE1, PSMF1, MAX, CDKN2B, SKP2, CDT1, CDK6, CCNA1, CDK7, ORC2, E2F5, E2F2, PSMD13, FBXO5, PSME2, E2F4, CCNA2, PSMD2, CDC25A, MYBL2, PPP2CB, PSMB10, POLA1, CCND1, PSMD12, MCM8, PSMD9, PSMD6, PPP2R2A, PSMB4, PSMA5, PSMC2, RBL1, PPP2R3B, CCNH, RPA1, PSMD1, CDKN2C, TYMS, PSMB9, PSMA4, UBA52, POLE2, MCM4, PPP2R1B, RRM2, RPA2, CDK4, ORC4

Column: mmc6.xls-Sheet2-CELL_CYCLE
Caption: To identify RG-like cells, we used RG gene sets (**Table S4**)  Table S4. The List of Genes in Genesets Used to Characterize the RG-like Cells
Genes (240): POLE, CDK5RAP2, LIN54, E2F2, LIN52, MCM10, PSMB7, NUP37, PSMA8, DHFR, ANAPC10, PSMB1, CSNK1D, CENPQ, ORC6, LIN9, CDK7, PMF1, OFD1, PSMA1, PPP2R1B, PSMD13, PPP2R5A, NUP133, MYC, PSMD2, CDK2, CDC25B, CEP135, PSMC2, CENPH, B9D2, CKAP5, E2F1, PSMB10, BIRC5, KIF18A, PSMD12, CKS1B, BUB3, CNTRL, CDC16, CENPT, MCM4, PSMD11, PPP2R5E, CDC26, PRKACA, MCM6, LIG1, MIS12, POLD3, CCNE2, PRKAR2B, KIF23, DCTN3, BUB1, PSMB5, CDK4, CPAP, PSMD5, PSMA4, BUB1B, CCNB1, BTRC, NUDC, INCENP, PPP2CB, ERCC6L, KNTC1, MYBL2, ANAPC4, GORASP1, DYNC1I2, HAUS2, KIF2B, PPP2R5D, CDC6, E2F4, CENPO, CCNA2, ITGB3BP, PLK4, MCM3, ANAPC2, PKMYT1, CDKN2A, KIF2A, CDKN2B, KIF2C, CDKN2D, GINS1, POLD1, DYNC1H1, NDC80, PSMA5, PSMD6, PSMC4, CDT1, POLD4, PSMA7, CDK6, ORC1, CEP43, NUP43, MCM8, MCM2, PSMC5, CDC27, CDC7, CEP57, PCNA, ALMS1, CDKN2C, ANAPC11, CENPC, PSMD1, ORC3, MAD1L1, PSMD3, CUL1, PSMD9, CCNH, PAFAH1B1, POLD2, ORC2, LIN37, CEP63, PCNT, PSMC6, E2F3, CEP192, CETN2, GMNN, KNL1, CCNA1, CDC25C, PSMB9, CDC20, CDC23, CDC45, CENPP, NEDD1, ORC5, MCM5, ANAPC7, CDC14A, PRIM1, DBF4, CCND1, PPP2R2A, CCNE1, DCTN2, ANAPC1, MAD2L1, DYNLL1, CCND3, PPP2R1A, PSMD10, PSMB8, PCM1, CDK1, MAPRE1, SPDL1, CEP76, NUP107, E2F5, CEP250, CCNB2, CLASP1, ANAPC5, MCM7, CDCA8, PPP2R5C, PSMD8, PSMD14, PSMB6, DNA2, CEP164, PSMA6, PPP2CA, CENPL, CEP290, PSMC3, AURKA, MNAT1, DYRK1A, CLIP1, CENPI, GINS4, PSMD7, PSMA3, CDKN1B, PSMD4, CEP41, AURKB, FBXO5, PRIM2, NINL, NSL1, PPP1CC, NEK2, CCND2, CENPU, HSP90AA1, CEP72, POLE2, CDKN1A, FEN1, CDC25A, NUF2, PPP2R3B, NDEL1, CEP70, AHCTF1, CSNK1E, DCTN1, NUMA1, DSN1, ACTR1A, POLA2, PSMC1, CENPK, ORC4, GINS2, CENPM, AKAP9, CENPA, PLK1, KIF20A, PSMA2, PSMB4, NUP85, POLA1, MAX, PPP2R5B, PSMB3, PSMB2, HDAC1, CENPN

Column: mmc6.xls-Sheet2-ORG_specific
Caption: To identify RG-like cells, we used RG gene sets (**Table S4**)  Table S4. The List of Genes in Genesets Used to Characterize the RG-like Cells
Genes (63): APBB2, STOM, SLCO1C1, MT3, PMP22, ETV1, FHOD3, MGST3, GFAP, SEMA5A, CDCA7L, ABAT, GULP1, TTYH1, LGALS3BP, IDI1, FUT8, SAT1, TFPI, NRG1, HS6ST2, GABRB1, ITM2C, TCF7L2, HNMT, SOAT1, PAQR8, FBN2, TNC, CARHSP1, BRCA1, CDK6, LGALS3, TKTL1, RHOJ, SEL1L3, EEPD1, VEPH1, HOPX, TMEM132B, MLC1, BMP7, YBX3, NOG, FAM107A, PTPRZ1, LRRTM3, MOB3B, ARAP2, DOCK1, FKBP9, GNG5, LIFR, ETV5, RGS16, RAB3GAP2, FGFBP3, DIO2, MOXD1, ACSBG1, EDNRB, FABP7, IL6ST

Column: mmc6.xls-Sheet2-VRG_specific
Caption: To identify RG-like cells, we used RG gene sets (**Table S4**)  Table S4. The List of Genes in Genesets Used to Characterize the RG-like Cells
Genes (33): FBXO32, KIAA1217, TBC1D1, NR4A1, PLCH1, SALL1, LDHA, DACH1, PARD3B, SHISA2, DDIT3, NCKAP5, NAPEPLD, PALLD, NAMPT, MAFF, TSPAN12, CNMD, CDON, TNFRSF19, LRIG3, CCN2, PDGFD, SAMD4A, DNAJC1, CRYAB, BMPR1B, STOX1, SNTG1, TLE4, SHROOM3, TMEM47, PPARGC1A

Column: mmc6.xls-Sheet2-General_RG
Caption: To identify RG-like cells, we used RG gene sets (**Table S4**)  Table S4. The List of Genes in Genesets Used to Characterize the RG-like Cells
Genes (31): AXL, SFRP1, AKAP12, TFAP2C, ATP1A2, PON2, COL11A1, SALL3, SOX9, SLC35F1, DDAH1, PHGDH, PTN, ZFP36L1, ID4, DBI, VIM, LIPG, SOX2, CREB5, FOS, PSAT1, PAX6, HES1, GPX3, GLI3, DOK5, LTBP1, SPARC, SLC1A3, CLU

Column: mmc6.xls-Sheet2-UP_in_ORG
Caption: To identify RG-like cells, we used RG gene sets (**Table S4**)  Table S4. The List of Genes in Genesets Used to Characterize the RG-like Cells
Genes (232): LRRTM4, TUBA1A, DDR1, FAM177A1, PRKAB2, CARHSP1, NGLY1, DDX24, ATF7, CACNB1, EMX2, LYN, WHR1, POLH, PTN, CDC42EP4, ARRB1, DNAJC21, PTPRZ1, ATP1B2, RUSC1, ACSBG1, ATP11C, PDCD11, ACBD5, FUBP3, FBN2, VHL, MORF4L1, PI4KB, C6orf62, CTDSPL2, C1orf21, SLC25A29, FPGT, FCF1, MOB3B, EXO5, CALM1, WDFY3, SPARCL1, TSEN34, RNASE4, SLCO1C1, TOM1, PRKDC, THOC7, TBC1D13, MLC1, PEA15, SEMA5A, FAT3, FABP7, ALAD, F3, ENOPH1, PRKCA, C1QTNF3, ZBTB24, HS6ST1, SELENOW, ROBO1, HNMT, BACE1, FBXW11, ZNF737, HTRA1, RBSN, FKTN, XIAP, CCNYL1, STIL, MTG2, TUBB2A, TRIP13, BCLAF3, NRCAM, GSTM5, CACYBP, SLC15A2, STOM, RAB3GAP2, ZMAT3, UMPS, ADGRG6, RNF220, TTC9, GCSH, DSCC1, OGG1, RHOBTB2, NDUFAF7, GRIA2, SCFD1, PVR, ABHD6, RTN1, GPM6B, TNC, ZNF229, GNG5, RTF1, PEG10, PPP2R2B, SMARCA1, GATC, NLGN3, NT5DC3, OLFM2, ZBTB3, EFNA5, EMC8, RAD1, ISOC1, CST3, SKAP2, NTNG1, DUSP6, TMSB10, FAM222B, LMO1, CD82, BOLA3, GPLD1, DPY19L1, SCD5, MACIR, F8A1, LGALS3, SLC12A2, TUBB2B, SCN7A, PEX13, TRMT10B, SDC3, FRMD3, SMIM12, ARHGDIA, NDUFB6, SLC38A3, TMEM192, HMGCS1, SLC60A1, RIMS1, RAB3GAP1, NHERF1, ADORA2B, DCAKD, NKAIN4, RTCA, SDHC, GRIPAP1, DAB1, SSR3, PREX1, CD81, HSDL1, RNF213, MAPT, PGM2L1, MGLL, ECHDC2, SPRY1, FABP5, GBF1, MCC, RFT1, GPC6, DNAAF9, PEMT, MGST3, PCDH11X, GALNT16, SLITRK2, TMEM132B, GABRB1, MED18, APBB2, ST8SIA2, CDC50A, TBC1D20, FASN, KIF13B, TMEM223, SCARA3, DARS2, ATP6V0C, EFNB1, OPHN1, LPL, PAQR8, MOXD1, ITGB5, FAM107A, SMUG1, PTCH1, ZNF384, MED11, SLC1A3, RHOJ, CORO2B, WDR5B, PPP1CB, SLC18B1, MFGE8, TRAPPC12, TMBIM1, EMX1, IRGQ, CYP4V2, PLOD1, MARCKS, TMSB4X, CASQ1, COX18, CYP51A1, ARHGEF26, ALKBH3, ARHGAP18, YWHAE, NIPA2, STK17A, HEBP1, SPG11, PLEKHJ1, LRRC20, DPYSL5, HOPX, TRIB2, KIAA1549L, ERLIN2, SLC1A2

Column: mmc6.xls-Sheet2-UP_in_VRG
Caption: To identify RG-like cells, we used RG gene sets (**Table S4**)  Table S4. The List of Genes in Genesets Used to Characterize the RG-like Cells
Genes (177): PTGIS, ATXN7, RPL36A, GNAT2, MIPOL1, ARL17A, NEXN, RIOX2, GOLGA2, PLXNA4, RETREG3, RRAS2, DDHD1, RASGRP1, ING5, AP4E1, SORCS3, PCSK6, CXorf38, GK5, KLRG1, TAX1BP3, SGCD, ZBTB47, CNTFR, GABRB2, ENPP2, USP28, LRP2BP, STEAP2, H2BC21, MMACHC, ENTPD4, MSH3, RPL21, SPEF2, HAUS3, ZNF492, TPMT, DIO2, HERC1, IRF1, ZSCAN29, AFF3, FBXO32, GNL1, KBTBD12, TMOD3, LONRF2, CCL5, GTF2H2C, RIOK3, PPP4R2, ZNF398, ACSL6, TMEM69, SLC25A11, RBM34, LRRC27, PMP2, PKIG, MRPS25, GNG4, PPIL6, CEP95, CXCL12, ADAT2, TRIM36, NABP2, ZNF143, AGK, NCBP1, TMEM64, HYDIN, DENND2B, B4GALT6, GLIS3, SYNGR1, P2RX5, UBQLN4, PGPEP1, S1PR2, SNIP1, DNAAF11, TSPAN12, HYLS1, ITPRIPL2, FECH, TENM1, DLG2, ZNF527, ZNF700, RNF41, ALKBH4, CHMP7, GNPNAT1, ZNF772, CEP250, CORO1C, CRHR1, NABP1, ZNF329, EEF1A1, UBN1, ZDHHC3, CDKL5, SHCBP1, NCKAP1, NUP58, TAF8, SPAST, PAXIP1, RPL23A, TMEM17, FAABTP, AFF1, GOLGA8B, B4GALT5, THSD1, ZNF322, ATP8B2, IGSF3, INTS9, PSTPIP2, GTF2IRD2B, CCDC25, ZSWIM1, SGTB, ACADL, TSPAN2, SDC2, TIGAR, P3H2, MIDEAS, LLGL1, GABPB1, EVI2A, NMT2, ZNF780A, LRRC58, SERTAD1, CHST9, RCAN1, DTNBP1, GCLM, TFAP2C, ZNF841, TAF1A, PTGDR, ARGFX, ZNF850, AGO4, WDR45, MIA2, IRS1, SLC6A15, PLEKHA7, RYK, NEO1, RPS11, MRPL45, IFT20, FRY, CNN2, CLN8, EID2B, CD200, SVIP, FKBP15, TIGD1, PTPRJ, KIF18B, CNN3, KIAA1217, TMEM221, NUAK2, TNRC6C
